Gene lists read by software from the paper's tables and supplementary files (Rummagene). Names were converted to human gene symbols, whatever the organism studied; row order is not kept.

Genes (469): ACOT11 ADAMTS6 ADGRG1 ADGRL2 ADGRL4 ADSS1 AHDC1 AKAP13 ALCAM ALKBH5 ANGPT1 ANP32A AP3M2 ARF6 ARHGAP23 ARHGEF1 ARHGEF2 ARID1A ARID1B ARID2 ARID3A ARID5B ARIH1 ARPC2 ARRDC3 ART4 ATF3 ATP2B4 ATP8B2 ATXN1 AZIN1 B2M BAHCC1 BAHD1 BAZ2B BBC3 BBX BCL11A BCL2L11 BCL6 BCORL1 BCR BMI1 BMP4 BMPR2 BRD2 BTG1 CALCRL CAMK2D CASZ1 CBFA2T3 CBX4 CBX8 CCDC124 CCDC6 CCDC9 CCN1 CCND1 CCND2 CCND3 CD47 CDC42SE1 CDK6 CDKN1B CELA1 CFL1 CGGBP1 CHD3 CHD4 CITED2 CLIC1 CNOT6L CPEB2 CPT1A CRAMP1 CSK CSRNP1 CTBP2 CTDSP1 CUX1 CXCL12 CXXC5 CYP26B1 DACH1 DAPP1 DBP DDIT3 DDX3X DEDD2 DGKZ DHX15 DLG4 DNAJA2 DUSP2 DUSP4 DUSP6 DYRK3 EFNA1 EGLN3 EGR2 EGR3 ELF1 ELF2 EMILIN1 ENC1 ERBIN ERF ERG ESAM ETV6 EWSR1 EYA1 F11R FAM107B FAM120A FAM43A FBXL14 FBXL15 FCHO2 FEM1C FHIP2A FLI1 FNBP1 FOS FOSL2 FOXO1 FOXO3 FOXP4 FUBP1 FUT8 FZD8 GADD45G GAPDH GATA2 GATA3 GCNT2 GFI1 GIMAP1 GLCCI1 GLS GPBP1L1 GPR146 GRK2 GSTT2 GTF2A1 GTF2I HDAC7 HES1 HHEX HIVEP1 HIVEP2 HLF HMGA2 HMGB1 HNRNPA2B1 HNRNPD HNRNPF HNRNPH3 HNRNPL HNRNPU HOXA3 HOXA9 HOXB2 HOXB5 HOXB8 HTR2A HUWE1 ID2 IER2 IGF1R IGF2BP2 IGFBP4 IGFBP5 IKZF1 IKZF2 IL15 ING1 INSIG1 IRF2 IRF2BP2 IRF5 ITGA4 ITSN2 IVNS1ABP JADE1 JADE2 JAK2 JARID2 JMJD1C JUN JUNB KAT2B KAZALD1 KCNA3 KCND3 KCNK12 KCNK5 KCNN4 KCNQ5 KCTD1 KDM2B KDM6A KDM6B KIT KIZ KLF10 KLF13 KLF16 KLF4 KLHL6 KMT2C L3MBTL3 LARP1 LCP1 LDB1 LFNG LMO2 LMO4 LRATD2 LTBP4 LY6E LYL1 LZTS2 MACO1 MAF MAML3 MARCKS MAZ MBNL1 MBNL2 MCL1 MDGA1 MECOM MEF2C MEF2D MEIS1 MEX3A MEX3B MICAL1 MIDN MKNK2 MLEC MLLT3 MLLT6 MLXIP MMP17 MN1 MNT MPPED2 MPRIP MSI2 MSL2 MTDH MXI1 MYB MYC MYCN MYCT1 MYNN NCK2 NCLN NCOA4 NCOR2 NFATC1 NFE2 NFE2L2 NFIL3 NFKBID NFKBIZ NHERF1 NIPBL NKX2-3 NPAS2 NR4A2 NRIP1 NSD2 NSMAF OGT OSBP OSTM1 PAFAH2 PARP8 PBX1 PCBP1 PCF11 PDCD4 PDE10A PDE4B PDE7A PDGFB PEAR1 PFDN4 PFN1 PHF12 PHF13 PHF21B PHIP PIGG PIK3R1 PIM1 PLAG1 PLCG1 PLEC PLEKHA2 PLXNC1 PNP PPP1R15B PPP1R9B PPP2R5A PPP3CA PREX1 PRKCD PRKCE PRKCH PRKD2 PRR14 PRRG4 PTBP3 PTCH1 PTEN PTGER4 PTK2B PTMA PTP4A2 PTPN12 PTPRJ PTPRS RAB38 RAB8B RALGPS1 RANBP9 RAPGEF6 RARG RASA3 RASGRP2 RBM38 RBPJ RBPMS RCC2 RCOR1 RHOF RHOQ RIPOR2 RMI1 RNF220 RNF41 ROBO3 RPS19 RPS6KA1 RRAS RRP8 RSBN1 RSBN1L RUNX2 SEMA7A SERBP1 SESN1 SETD5 SFMBT2 SGK1 SGMS1 SH2B3 SHANK3 SHB SHC1 SHF SHKBP1 SIN3A SIRT3 SIRT4 SIX5 SKI SMAD3 SMAD6 SMAD7 SMARCA2 SMC1A SNX5 SOCS2 SOS2 SOX4 SOX6 SP3 SPEN SPHK1 SPNS2 SPRED1 SPRY2 SRGAP2 SSBP4 ST3GAL1 ST8SIA4 STAG1 STIM1 STK11 STXBP5 TAB2 TAGLN2 TAL1 TARBP2 TBL1XR1 TCF4 TCF7L2 TFAP4 TGFB1 TGIF1 THRAP3 TLE1 TLE3 TLE4 TLK1 TLN1 TMC6 TMEM140 TMEM161B TMEM164 TMEM176B TMEM33 TMEM60 TNFRSF1A TNPO2 TNRC18 TOB1 TOB2 TOGARAM1 TPM1 TRERF1 TRIB1 TRIB2 TRIM47 TRIM7 TRIM8 TRIP10 TRIP12 TRPC6 TSC22D1 TSC22D2 TSC22D4 TSHZ1 TSPAN4 TUT4 TXNIP U2AF2 UBA7 UBL5 UBTF UNC45B USP7 VARS1 VASP VAT1 WEE1 WNK1 YWHAZ YY1 ZBTB25 ZBTB7A ZC3H4 ZC3HAV1 ZCCHC2 ZDHHC17 ZFP36 ZFP36L1 ZFP36L2 ZFPM1 ZHX2 ZMIZ1 ZNRF1 ZSWIM6
Column: NIHMS537224-supplement-10.xlsx-Oncomine_Gene_list-Gene_Lists_Tested_in_Oncomine
Caption: strand of the reference genome (mm9), resulting in a combined average of 40X coverage (**Supplementary Table 1**)

Genes (386): ADAMTS1 ADCY5 ADCYAP1 ADGRB1 ADGRB2 ADGRB3 ADGRL3 ADM ADRA1A ADRA2A ADRB1 AJAP1 ALX1 ALX3 ALX4 ARX ASCL1 ATOH1 AUTS2 AVP AXIN2 B4GALNT2 BARHL1 BARHL2 BARX1 BARX2 BCAN BCL11B BDNF BHLHE22 BHLHE41 BSX CACNA1C CACNB3 CADM2 CBLN1 CCNO CCR10 CDH11 CDKN2A CDX2 CELSR3 CIBAR2 CILP2 CITED1 CNTFR COL13A1 COL19A1 COL2A1 COMP COXFA4L2 CRABP2 CRLF1 CRMP1 CSMD1 CSMD3 CYP1B1 CYP26A1 DAB1 DBX1 DCC DDN DIO3 DLX1 DLX2 DLX5 DLX6 DMBX1 DMRT3 DPF3 DPYSL5 EBF1 EBF2 EBF3 ECEL1 EFNA5 ELFN1 ELFN2 EMX1 EMX2 EN1 EN2 EOMES EPHA7 EPHB1 ESRP1 ESRRG ESX1 ETV1 EVX2 FAT1 FAT3 FAT4 FERD3L FEV FEZF1 FEZF2 FGF9 FGFR2 FLRT2 FLT1 FOXA1 FOXA2 FOXB2 FOXC1 FOXC2 FOXD1 FOXD3 FOXD4 FOXE1 FOXF2 FOXG1 FOXI3 FOXL2 FOXP2 FST FXYD7 FZD2 GABRB2 GAD2 GAP43 GAS1 GATA4 GATA6 GBX1 GDF6 GDNF GFRA1 GJC1 GLI1 GLI3 GPC6 GRID1 GRIK3 GRIN2A GRM7 GRM8 GSC GSX1 GSX2 H2AC11 H2AC13 H2AC7 H3C1 HAND2 HELT HES7 HEY1 HIC1 HJV HMX1 HMX2 HMX3 HNF1B HOXA11 HOXC11 HOXC12 HOXC13 HOXC4 HOXC8 HOXD10 HOXD11 HOXD12 HOXD13 HPSE2 HRK HS3ST3B1 HTR1A HTR1B ICAM5 IER5L IGFBP2 IGSF21 IHH IRS1 IRX1 IRX2 IRX3 IRX5 ISL2 ISLR2 KCNC3 KCNH3 KCNK9 KIF26A KIF26B LBX1 LEF1 LHX1 LHX2 LHX4 LHX5 LHX6 LHX9 LIN28A LINGO2 LIPG LMX1A LMX1B LRATD1 LRP2 LRRTM3 MAFA MAFB MAPT MDGA2 MEIS2 MKX MNX1 MSI1 MSX1 MSX2 NETO1 NEUROD1 NEUROD2 NEUROG1 NEUROG2 NFIB NGFR NKX1-2 NKX2-1 NKX2-2 NKX2-5 NKX3-2 NKX6-1 NOG NOL4 NPAS3 NPTX1 NR2E1 NR2F1 NR2F2 NR4A3 NR5A2 NRG2 NRG3 NRN1 NTF3 NTRK3 NXPH1 OLIG1 OLIG2 OLIG3 ONECUT1 ONECUT2 OSR1 OSR2 OTP OTX1 OVOL2 PAPPA PAX1 PAX2 PAX3 PAX5 PAX6 PAX7 PAX8 PAX9 PCDH1 PCDH10 PCDH11X PCDH17 PCDH19 PCDH8 PCSK2 PDGFA PDGFRA PDX1 PHOX2B PITX1 PITX2 PMAIP1 PNMA8B POU3F1 POU3F2 POU3F4 POU4F1 POU4F2 POU4F3 PPFIA3 PPP2R2C PRDM1 PRDM12 PRDM13 PRDM6 PRDM8 PRMT8 PROX1 PRRX1 PTCHD1 PTF1A PTPRD PTPRG PTPRT RASGRF1 RAX RFX4 RGS20 RTN4RL2 SALL1 SALL3 SALL4 SCN8A SCRT2 SDK1 SEMA6A SHANK1 SHC3 SHISA6 SHOX2 SIM1 SIM2 SIX1 SIX2 SIX4 SIX6 SLC17A6 SLC18A3 SLC32A1 SLC6A5 SLIT2 SLIT3 SLITRK1 SLITRK5 SOBP SORCS3 SOX1 SOX11 SOX14 SOX2 SOX21 SOX3 SOX9 SP5 SP8 SP9 STC2 STOX2 SV2C SYT6 TBR1 TBX15 TBX18 TBX2 TBX20 TBX3 TBX5 TBXT TCHH TENM4 TESC TFAP2A TFAP2B TFAP2C TFAP2D TLX1 TLX3 TMEFF2 TMEM132B TMEM132C TMEM132E TMTC1 TRIL TRIM54 TUBB2B TWIST1 UBE2QL1 UNCX VAX1 VCAN VGF VGLL2 WNT1 WNT10A WNT11 WNT2B WNT3 WNT5A WNT6 WNT7B WT1 ZIC1 ZIC3 ZIC4 ZIC5
Column: NIHMS537224-supplement-10.xlsx-Oncomine_Gene_list-Unnamed_1
Caption: strand of the reference genome (mm9), resulting in a combined average of 40X coverage (**Supplementary Table 1**)

Genes (492): ABCA3 ABCA4 ABCA7 ABCG1 ACADM ACHE ACKR1 ACOX1 ACP1 ACP2 ACTB ADD1 ADSS1 AEBP1 AFF3 AHR AK1 ALAS1 AMFR AMOT ANK1 ANKFY1 ANXA6 AP1S1 AP2A1 AP3D1 APBB2 APP ARAF ARF5 ARHGEF2 ASNS ATF4 ATN1 ATP5MC1 AUP1 BACH2 BAX BCAP29 BCKDHA BCL3 BEX2 BID BMPR2 BSN BTD CACNA1A CAMK2A CAPN2 CAPNS1 CASP12 CASP4 CAST CAV2 CBFA2T2 CBFA2T3 CBX5 CCL4 CCN1 CCND2 CCNK CCR2 CCT4 CD180 CD2AP CD37 CD5L CD81 CDC25A CDC37 CEBPZ CENPA CENPC CETN2 CHAF1A CHRM3 CIT CLCN2 CLCN3 CLEC11A CNIH1 CNN2 COMMD1 COX7A2L CPT2 CRADD CRCP CREB1 CRY1 CRY2 CRYZ CSF1 CSK CSNK2A2 CST7 CSTB CTSD CTSG CTSH CX3CL1 CYP7B1 DDX19A DFFB DGCR6 DMD DNMT3B DPP4 DRG1 DSG2 DVL1 DYNC1I2 DYRK1A E2F5 EEF2K EIF2B4 EIF2S3 EIF3A EIF3E EIF4E ELF1 ELK1 EMD ENO3 ENTPD1 ENTPD2 EPHA1 EPHB6 EPN1 EPOR EPS15L1 EPX ETV6 EXOC4 EZH2 EZR F5 FARSB FDXR FKBP10 FKBP4 FKBP5 FKBP8 FNBP1 FPGS FRG1 FTO FURIN FXN FXR2 FZD4 G3BP1 GAB2 GATD3 GCLC GDF3 GDI1 GFI1B GFPT1 GGH GGPS1 GLA GNAI3 GNG5 GPR162 GRIK5 GSPT2 GTF2H2 GTF2H4 GTF2I GYG1 GYS1 HCCS HCFC1 HERC2 HES1 HMOX2 HOXA2 HOXA9 HRAS HS2ST1 HS3ST1 HSD17B10 HSD17B4 HSD17B7 HSP90AB1 HSPA5 HSPD1 HSPE1 HTR2A HUS1 ICAM2 IDE IDH3G IKZF1 IL12RB1 IL4 IL6R ILK INCENP INPPL1 IRF8 ITGA2 ITGA5 ITGA6 ITGB2 ITM2B ITPA ITSN1 KDM6A KDR KEL KHDRBS1 KHDRBS3 KIF17 KIF3C KIFAP3 KIFC1 KIN KIT KLF2 KLF3 KLHL27 KPNA3 LAG3 LAMB2 LANCL1 LARGE1 LBP LCP1 LDHA LDHB LGALS1 LGALS3BP LOXL3 LPIN1 LY86 LYAR MAF MAP2K3 MAP2K5 MAP2K6 MAP3K3 MAP3K7 MAPK7 MAPK8 MAPK8IP1 MAPK9 MAPKAPK5 MARCKSL1 MAST2 MATN4 MDFIC MDM4 MED22 MED24 MEIS1 MET MGMT MGP MGRN1 MID2 MKNK2 MLF1 MMP17 MMP2 MNT MPO MRPL40 MTHFD2 MYC MYCN MYEF2 MYL6 NAGLU NCK1 NCOA2 NCOR2 NDRG1 NECTIN2 NEDD1 NEDD4 NFATC2IP NFATC3 NFIA NFYA NFYC NMT1 NPM3 NQO1 NRAP NUBP2 NUCB1 NUDC NUDT11 OAT OCLN PA2G4 PADI4 PARP1 PBX2 PBX3 PCMT1 PCSK4 PDE4B PECAM1 PER2 PEX11B PFDN2 PFKFB1 PIGF PIK3R1 PIM2 PKLR PLD1 PLIN2 PLOD1 PLXNA3 PML PMS2 PNN POLR1C POLR1F POLR2C POLR2J POLR3E POU2F1 PPP2CB PPP2R5D PPP2R5E PRDX2 PRKAR2A PRKCI PRKCSH PSMA5 PSMB2 PSMB4 PSMB9 PSMC1 PSMC3IP PTBP1 PTGDS PTGS2 PTPN21 PTPRU PTS PTTG1 PXMP2 RAB10 RAB17 RAB23 RAB33B RAB3A RAB3D RAD1 RAD23A RAD51AP1 RALGDS RAN RARA RASD1 RB1 RBL2 RBPJ RDH11 RDH5 RDX REEP5 REPS1 RFXANK RGL1 RND2 RNF103 RNF11 ROM1 RPL19 RPL32 RPL7 RPL7A RPL9 RPS15 RPS16 RPS3A RSPH3 RTKN RUVBL2 S100A8 S1PR4 SATB1 SCIN SELENOI SEMA4A SERPINE2 SGCE SH2B1 SH2B2 SH3PXD2A SIGMAR1 SIK1 SKP1 SLC12A7 SLC16A2 SLC25A1 SLC25A17 SLC26A2 SLC2A1 SLC2A3 SLC31A1 SLC3A1 SLC6A6 SLC7A1 SLC7A7 SMAD1 SMAD4 SMARCB1 SMC1A SMPD1 SMS SMTN SNRPB2 SORL1 SOS2 SOX18 SOX4 SOX6 SPA17 SPHK1 SPTLC2 SQLE SRC SRPK1 SSR4 STAG1 STAT4 STAT6 STAU1 STIM1 STIP1 STK10 STK11 STXBP2 SUFU SYPL1 TACC3 TAF7 TALDO1 TANK TAPBP TBXAS1 TCF4 TCF7L2 TCIRG1 TEAD2 TEF TEX264 TF TGFBR1 TGM1 THY1 TLE5 TMED1 TNFRSF12A TNFRSF1A TNFRSF1B TNNI2 TOMM70 TOR1A TPRA1 TRA2B TSC22D3 TSPYL1 TTF1 TTK TUBA1B UBE2E1 UBE2I UBE3A UCP2 UHRF1 UNG UQCRQ USP10 USP21 USP25 UTP4 VAMP1 VARS1 VCL VDAC2 VEGFA VEGFC VEZF1 VKORC1
Column: NIHMS537224-supplement-10.xlsx-Oncomine_Gene_list-Unnamed_2; NIHMS537224-supplement-10.xlsx-TCGA_Gene_list-Unnamed_2
Caption: strand of the reference genome (mm9), resulting in a combined average of 40X coverage (**Supplementary Table 1**)

Genes (482): AATF ABLIM1 ACOT12 ACSL1 ADAM19 ADAMTS5 ADO ADORA2B ADRA2A ADRA2C AFF2 AHCYL1 AKT1S1 ALG5 ALOX15 AMN1 ANK1 AP3B2 APOA5 APOO AQP3 AR ARC ARL6 ARPC3 ASCL1 ATG4B ATL2 ATOH1 ATP5F1B ATP5F1C ATP6V1A ATXN10 ATXN7 B4GALT4 BAMBI BANP BARD1 BBS7 BDKRB1 BIN1 BMP4 BSPRY C2orf69 C2orf80 C3orf18 CACNB3 CACNG3 CAMK2N2 CAMKK1 CARS1 CASP8AP2 CBR1 CCDC122 CCDC127 CCDC66 CCL25 CCN2 CCNA2 CCNG2 CD44 CD83 CDC16 CDC37 CDC40 CDK5R2 CDKN2A CDO1 CDON CEBPA CEP63 CFAP410 CGA CGREF1 CHAF1A CHCHD7 CHERP CHRD CHRM4 CITED1 CKS2 CLK2 CLPTM1L CNFN CNR1 COCH COL16A1 COL4A5 COMMD8 COXFA4 CPLX2 CPNE6 CPT1A CRABP1 CRLF2 CRYBA2 CSNK1G1 CTHRC1 CXCL14 CYBRD1 CYP1A1 CYP1B1 CYP26A1 CYP27A1 CYRIA CYS1 DAD1 DCBLD2 DDHD1 DDOST DDX21 DDX41 DES DIAPH2 DLX4 DLX5 DLX6 DNASE2 DOCK10 DPF1 DPM3 DRC5 DUSP26 EBP ECEL1 EEF1B2 EEIG1 EFEMP2 EFNB3 EGR2 EGR3 EIF2B5 EIF3K EMX1 ENTPD5 ERBB2 ERI2 EVX2 EXOSC4 F2RL1 FAM135A FAM90A1 FBLN2 FDX2 FEZF1 FGF7 FGFR3 FIRRM FLNC FNDC4 FNIP2 FOS FOXD3 FOXD4L1 FOXF2 FOXL2 FOXM1 FTO FXYD6 FYB1 GDF5 GDNF GFRA3 GJA3 GJB2 GLB1 GNPTG GNS GOLGA7 GON4L GORAB GPR37 GPRIN1 GREM2 GRHPR GSK3B GSPT2 GSX2 GTF2E1 GZF1 H1-10 HADHB HAND1 HDGFL2 HEATR3 HEY1 HEY2 HMX1 HOMER1 HOXA1 HOXB1 HOXB2 HOXB6 HOXC6 HOXD10 HOXD12 HOXD3 HOXD4 HPGD HRC HS3ST3B1 HSPA1L ID4 IER5L IFT46 IGFBP3 IKZF3 IKZF4 IL10 IL24 IMPDH2 INO80C INTS2 IREB2 IRF4 IRF5 IRX3 ITGAV JADE1 JAK3 JCAD JMY KCNA7 KCNC1 KCNH3 KCNJ5 KCNK4 KCNS2 KCTD6 KDELR1 KHDRBS3 KIAA0586 KIAA1549 KIF5B KIFC3 KITLG KLHL11 KLK5 KREMEN2 KRT35 KRT84 LASP1 LBX2 LCE1D LDAF1 LHX1 LHX2 LIPF LMNTD2 LMX1B LOXL4 LRATD2 LRRTM1 LTO1 MACROH2A1 MAG MAP4K3 MAPK11 MAPK12 MAPK8IP1 MAPK8IP3 MARCHF6 MATN1 MATN2 MCF2L MCM6 MED11 MFAP3 MFF MKRN3 MME MNX1 MORN2 MPZL2 MRPL35 MRPS26 MSR1 MSX1 MT1E MTMR14 MYL6B MYO5C NAGK NAGPA NAT10 NDC80 NDRG3 NDUFAF2 NDUFB8 NDUFS8 NES NFIL3 NID1 NIPA1 NKD1 NMD3 NPAS2 NPPC NR2E1 NR4A2 NRTN NSUN7 NTF4 NUP85 OIP5 OLIG2 OPTN OTP OTUB2 OTX1 P2RX6 PAFAH1B3 PALS1 PAQR9 PAX2 PAX9 PBX1 PCBP3 PCDH10 PCDHB2 PDCD11 PDP1 PDS5B PENK PHYHIPL PIGQ PIK3CB PJVK PKIB PLD2 PLEK2 PLLP POLM POU2AF1 POU3F2 PPDPF PPM1A PRIM1 PRODH2 PRPS2 PRSS16 PTGER2 PTPRS PUS3 QPCT RAB27A RAB34 RAD51AP1 RAI2 RASL10A RAX RBM7 RBPMS2 RESP18 RHPN1 RNASE6 RNF148 RNF40 RNPEP RPL26 RPS18 RRM2 S1PR5 SARNP SAT1 SCAMP5 SEBOX SFRP1 SHFL SIM2 SIVA1 SLC16A14 SLC16A8 SLC18A3 SLC22A23 SLC24A5 SLC27A3 SLC2A8 SLC37A3 SLC6A19 SLC7A10 SMAD6 SMARCC2 SMIM24 SMOX SNRNP40 SOSTDC1 SOX2 SOX3 SP5 SPARC SPCS3 SPOCK2 SQLE SRCIN1 SRP54 SSH2 SSTR1 SSTR5 ST6GALNAC6 STARD10 STX18 SULT1C2 SYDE1 SYNGR1 SYNPO2L SYNPR TAC1 TAF7 TAL2 TBC1D19 TBC1D2 TBR1 TCF7 TCIRG1 TEKTL1 TENT4A TFPI2 THPO TIMELESS TLE1 TLN1 TLX2 TLX3 TMEM101 TMEM120B TMEM263 TMEM59L TMEM63A TMPRSS2 TMPRSS5 TPBG TPO TPPP3 TPT1 TRH TRIL TRIM17 TRIM54 TSC2 TSC22D2 TSKS TSNAXIP1 TSR2 TSTD2 TUBB2B UACA UBD UBR1 UCHL3 USO1 USP7 VDR VPS18 VPS33B VPS50 VTN WASF2 WDR53 WNT10A WNT10B WNT5A WNT7A XRCC2 YBX2 YOD1 YTHDC2 ZBTB1 ZCCHC2 ZFAND2B ZFP57 ZFYVE21 ZIC1 ZIC4 ZMIZ2 ZNF384 ZNF518A ZNF580 ZNF597 ZNF777 ZNF780B ZNF813
Column: NIHMS537224-supplement-10.xlsx-Oncomine_Gene_list-Unnamed_3; NIHMS537224-supplement-10.xlsx-TCGA_Gene_list-Unnamed_3
Caption: strand of the reference genome (mm9), resulting in a combined average of 40X coverage (**Supplementary Table 1**)

Genes (492): ABCF1 ACAN ACLY ACVR1 ACVR2A ADCY5 ADORA2A AFG2A AKAP10 AKAP8 AKIRIN2 AKR1B1 ALDH1A3 ALDH2 ALMS1 AMIGO1 ANKRD34A APLN APPL1 ARFGAP1 ARFIP1 ARHGAP12 ARHGAP26 ARMC6 ARMC7 ASAP1 ASXL2 ATL1 ATP6V1A AXIN1 B3GAT2 BABAM2 BACE2 BAG3 BANP BASP1 BAZ1B BAZ2A BCAP29 BCORL1 BEND5 BICD2 BIK BNIP2 BRD4 BZW1 BZW2 C14orf119 C19orf12 C1orf50 C2CD3 C3orf70 CACNA1B CALCRL CALR CAMK2N1 CASTOR2 CBLB CCBE1 CCDC138 CCDC141 CCDC43 CCNC CCNY CDC42SE1 CDC42SE2 CDCA2 CDH13 CDH6 CDH8 CDK5R2 CDK9 CEBPZ CELF5 CENPC CENPN CETN3 CHD7 CHEK1 CHPF CHRNA4 CITED1 CLASP2 CLEC16A CNKSR2 CNOT9 COL2A1 COPE COPS2 CORO2B COX6A1 COX7B CREB1 CREB3 CREM CSNK1E CUX1 CYB5B CYP24A1 DACT3 DCTN2 DCUN1D2 DDB1 DDI2 DDX31 DDX5 DENND2A DEPDC5 DLX5 DMBX1 DNAJC13 DNMT3A DNTTIP1 DOK4 DPAGT1 DR1 DRC9 DUSP6 DYNLRB1 EEIG2 EHD4 EIF2AK4 EIF3A ELOVL3 EML5 ENG ENTREP2 EPAS1 EPHA5 EPHA6 EPN2 ERCC5 ERCC8 ESX1 ETS2 FAM120A FAM171B FAM174A FANCM FBXL6 FBXO7 FGF12 FGF19 FGFR2 FGFR3 FHIP2A FJX1 FLCN FNIP2 FOXD3 FOXO1 FOXRED1 FSAF1 FXN GABRA3 GALK2 GDF11 GK GLI1 GLIPR1 GLOD4 GNAO1 GNAZ GNB4 GOLM1 GORASP2 GPI GPSM1 GPSM2 GPT2 GRB2 GRIK5 GTF2E2 GTPBP3 GTSE1 GZF1 H1-5 HBP1 HCN1 HES1 HMCES HNRNPC HNRNPH3 HNRNPLL HSD11B2 HSDL2 IGF2BP3 IKZF5 INA INO80 INPP5F INPP5K IQGAP2 IRAK1 ITGA5 ITGA7 ITGB1 ITPR2 ITPRIP JARID2 KCNH5 KCNJ12 KCNK2 KCTD10 KDELR2 KDM2B KDM5A KDR KHDC4 KIAA2013 KIF18A KIRREL1 KNL1 KPNA2 LAMB1 LAS1L LENG8 LHX8 LIN7A LMTK2 LRFN2 LRIG1 LRP6 LRRC10B LRRC8A LSM6 LY6E LYL1 MACO1 MAGEB4 MAP3K10 MAP3K4 MAP7 MAP9 MAPK14 MARS2 MBD3 MDGA2 MED1 MED13 MED14 MED29 MED30 MEGF9 MEMO1 MEN1 METTL26 METTL6 MEX3B MFAP3 MFSD6 MGAT4B MIIP MLEC MLF2 MMP17 MPRIP MRPL37 MRPS30 MRPS34 MRPS5 MRRF MSH3 MTO1 MTSS2 NAA50 NALCN NBR1 NCAPG NDRG3 NDUFAB1 NDUFB9 NECAB2 NEDD4L NEFH NEK1 NIP7 NPR3 NSUN6 NUDT16L1 NUDT5 NUFIP2 NXN OTUB1 PACS1 PAPOLG PAQR8 PARP8 PAWR PDCD11 PDGFRA PDX1 PDXP PEA15 PER3 PGPEP1 PIGA PIGT PIGV PJA2 PLA2G6 PLEKHG3 PLTP POFUT1 POFUT2 POGLUT2 POLDIP3 POMT1 PPDPF PPFIBP1 PPIL6 PPP1R12C PPP1R13B PPP1R9B PPP2R3C PRDX6 PRKCH PRPF8 PRR14 PRUNE1 PSMD10 PTDSS1 PTGER4 PTPN12 PTPN21 PTPN22 PTPRZ1 PUS10 PUSL1 PXMP2 RAB3GAP2 RAB6B RAD50 RALGAPA2 RAPGEF6 RAX RBM26 RCN2 RDM1 RFLNB RFWD3 RFX2 RGMA RGS6 RICTOR RIOK2 RNASEH2B RNF4 RPA2 RPL32 RPL4 RPL7A RPL7L1 RPS9 RTN4RL1 RTN4RL2 RYBP SALL1 SAMD4A SANBR SAP30BP SART1 SCAI SCRN3 SDF2 SEC11A SEC24B SEC63 SEMA6D SEPTIN11 SERPINI1 SERTAD3 SETDB1 SFRP1 SH3BP5L SH3RF1 SHARPIN SHLD2 SIN3A SIX1 SIX2 SLC16A1 SLC25A13 SLC25A28 SLC35A4 SLC35A5 SLC35F1 SLC41A1 SLC7A1 SLC7A6OS SMAD1 SMAD7 SMAP1 SMOC2 SMYD3 SNRNP35 SNRPC SPACA9 SPCS1 SPSB1 SPTY2D1 SQLE SRP54 SRP68 SSBP3 ST13 STAT3 STAU2 STIP1 STMN2 SULF2 SUPT16H SUPT6H SURF6 SUSD1 SUV39H1 SYDE2 SYT14 TACR1 TADA2A TANC1 TAP2 TARBP1 TARS3 TATDN2 TBP TBX15 TBX2 TCERG1L TDRD3 TFDP2 TFEB TIMM8B TLE3 TLX1 TMC8 TMCC3 TMEM192 TMEM65 TMX2 TMX3 TNRC6B TOP3A TPR TPX2 TRIM67 TRPS1 TSC22D3 TSPO TTC17 TTC39A TUBA1C TUBB2B TXNIP UACA UBTD1 UBXN8 UGDH UNC13A UPF3A USE1 USPL1 VEGFC VIPR2 VPS28 WDR3 WRAP53 WWP2 XPC XPO6 YBX1 YEATS2 YIPF3 YPEL5 YWHAQ ZCCHC17 ZDHHC5 ZFYVE28 ZKSCAN4 ZMYM5 ZNF12 ZNF142 ZNF32 ZNF335 ZNF367 ZNF516 ZNF606 ZNF622 ZNF628 ZNF667 ZNF777 ZNRF1
Column: NIHMS537224-supplement-10.xlsx-Oncomine_Gene_list-Unnamed_4; NIHMS537224-supplement-10.xlsx-TCGA_Gene_list-Unnamed_4
Caption: strand of the reference genome (mm9), resulting in a combined average of 40X coverage (**Supplementary Table 1**)

Genes (1793): A1BG AAGAB AAMP AAR2 ABCA2 ABCC1 ABCD4 ABHD14B ABHD17B ABI2 ABL1 ABL2 ABRAXAS1 ACACA ACAT2 ACBD6 ACCS ACOT2 ACSF2 ACSM3 ACTA2 ACTMAP ACTR1B ACTR5 ACVR1 ACY1 ACY3 ADA ADAM28 ADAMDEC1 ADAMTS14 ADAMTS6 ADAMTSL4 ADCY2 ADCY3 ADGRA2 ADGRE2 ADGRG5 ADO ADPRH ADRB1 ADRM1 AGAP4 AGO1 AGR2 AGRN AGXT AHI1 AHNAK AHR AHRR AIF1L AIMP1 AK3 AK8 AKR1A1 AKT1 ALCAM ALKBH3 ALKBH7 ALS2 AMD1 AMIGO3 AMMECR1L ANGEL2 ANGPT1 ANGPTL6 ANKHD1 ANKLE2 ANKMY1 ANKRD10 ANKRD13B ANKRD16 ANKRD27 ANKRD28 ANKRD46 AP1S3 AP2A2 AP4S1 APLP2 APOC2 APOOL APPL1 APRT ARFGEF2 ARG2 ARHGAP22 ARHGEF17 ARHGEF19 ARID1B ARMCX1 ARMH1 ARRB1 ARRDC4 ARSD ARTN ASMTL ASPH ASPSCR1 ASS1 ASXL1 ATAD3A ATAT1 ATF3 ATF5 ATL1 ATN1 ATP1B1 ATP2A2 ATP2C1 ATP5F1B ATP5F1C ATP5F1D ATP5MC2 ATP5MG ATP6V0A2 ATP8B3 ATXN2L AUTS2 AVEN B3GALT6 B4GALT6 BAALC BABAM2 BACE1 BAHCC1 BAHD1 BAIAP2 BAK1 BAZ2A BCAT1 BCCIP BCKDHA BCL2L2 BCR BEND5 BEND6 BICD1 BIVM BLMH BMAL2 BMI1 BMP1 BMS1 BORCS7 BPNT2 BRD3 BRF1 BRMS1L BSPRY BTBD2 BTF3 BZW2 C12orf76 C16orf46 C16orf86 C1QBP C1QTNF3 C1QTNF4 C1orf122 C1orf216 C1orf53 C5 C8orf58 C8orf82 C9orf43 C9orf85 CABLES1 CACNA1A CACNA2D4 CACNB3 CACNB4 CALCOCO2 CALCRL CALN1 CAMK2G CAMLG CAMTA1 CAPN11 CAPRIN1 CARF CASKIN2 CASP2 CASP6 CASP7 CATSPER2 CAV1 CAV2 CBFA2T3 CBX2 CC2D1B CCDC102A CCDC106 CCDC154 CCDC171 CCDC3 CCDC57 CCDC6 CCDC74B CCDC78 CCDC86 CCDC88A CCL23 CCNA1 CCNB1IP1 CCNG1 CCNI CCNJ CCT3 CCT6A CCT8 CD151 CD200 CD244 CD34 CD44 CD70 CD84 CD99 CD99L2 CDC123 CDC42BPB CDC5L CDH4 CDIP1 CDK2AP1 CDK6 CDKN1C CDKN2A CEBPG CEL CENPV CEP164 CEP170 CEP68 CEP70 CERCAM CERS6 CFAP119 CFAP36 CFAP44 CFAP68 CFAP70 CFAP97 CFD CHCHD6 CHD1L CHD4 CHD6 CHD9 CHERP CHML CHORDC1 CHPF2 CHST10 CHST11 CHST13 CHST14 CIAO2B CIB2 CKB CKM CLASP2 CLCN7 CLIP2 CLMB CLMN CLSTN1 CMTM3 CNDP2 CNIH1 CNNM4 CNOT7 CNST COL24A1 COL4A5 COMMD7 COMT COPG2 COPRS COQ4 COQ8A CORO1B COX16 COX20 CPA6 CPAP CPLANE1 CPT1A CPT1B CPXM1 CRABP1 CRAMP1 CREB3L4 CRIP1 CRLF2 CROCC CRTAP CRYGN CSDE1 CSN1S1 CSNK1E CSNK2A2 CSPP1 CSRP2 CSTPP1 CT45A3 CTDSPL2 CTIF CTNNB1 CTNNBIP1 CTNNBL1 CTNND1 CTPS2 CTSF CTSO CUEDC2 CUL5 CUL7 CUTA CXXC5 CYB561 CYFIP1 CYP2B6 CYP2E1 CYP7B1 CYTH2 CYTL1 DAPL1 DARS1 DBI DBN1 DCBLD2 DCHS1 DCTD DCTN1 DCTPP1 DDA1 DDAH2 DDB2 DDIT4L DDX10 DDX21 DDX54 DEAF1 DENND11 DENND4C DENND5B DENND6B DENR DEPDC7 DEPTOR DFFA DGKE DGLUCY DHCR24 DHRS4 DHTKD1 DHX30 DIPK1B DIRAS3 DISC1 DKK2 DLG4 DLG5 DLGAP4 DLK1 DLX2 DMAC2 DNAAF3 DNAAF4 DNAAF9 DNAJC1 DNAJC10 DNAJC12 DNAJC16 DNAJC18 DNAJC21 DNAJC27 DNAJC4 DNAL1 DNASE2 DNLZ DNM1 DNMT3A DNMT3B DNPEP DOCK1 DOCK7 DOP1A DPH5 DPP7 DPY19L2 DPY19L4 DPYSL3 DRAM2 DRC8 DROSHA DTWD1 DUS3L DUSP10 DUSP14 DUSP3 DVL1 DVL2 DXO DYNC2LI1 DYRK1B DYRK2 EBAG9 EBPL ECHS1 ECM1 EEF1A1 EEF1A2 EEF1B2 EEF1G EEF2 EFCC1 EFHC1 EFNA1 EFNA3 EGFL7 EHD2 EHMT1 EHMT2 EIF2A EIF2AK4 EIF2B4 EIF2S3 EIF3C EIF3D EIF3E EIF3G EIF3H EIF3L EIF3M EIF4A1 EIF4G2 EIF6 ELF1 ELK3 ELL3 ELMO1 ELN ELP5 EMILIN1 EMILIN2 EMP1 ENKD1 ENTREP3 EOGT EPB41L2 EPB41L4A EPHB6 EPS8 EPS8L1 ERC1 ERCC1 ERF ERGIC1 ERI3 ERMARD ERMP1 ERVFRD-1 ESD ESYT1 ESYT2 ETFRF1 ETS2 ETV5 ETV6 EVA1B EWSR1 EXO5 EXOC6B EXOSC5 EXOSC6 EXT2 EXTL2 F11R F3 FAAP100 FADS1 FAH FAIM FAM117B FAM124A FAM174B FAM174C FAM193A FAM216A FAM234A FAM81B FAN1 FASN FBRSL1 FBXL12 FBXL14 FBXL18 FBXL19 FBXO11 FBXO41 FBXW9 FCHSD2 FDX1 FDXR FGFBP3 FHIP2B FHOD1 FKBP7 FLNB FLT3 FNDC3B FOXC1 FOXP4 FPGS FSCN1 FUNDC1 FUOM FXR1 FXYD5 FZD7 G6PC3 GALNT1 GALNT7 GAMT GAN GANAB GATA2 GATAD1 GATD3 GCSAML GDF1 GDF11 GDF9 GEMIN8 GGCX GGT5 GIPC3 GLO1 GLUD1 GLUD2 GMDS GMPR2 GNA12 GNA15 GNAI1 GNL2 GNL3 GNPNAT1 GNPTAB GOLIM4 GORASP2 GPA33 GPAT4 GPATCH11 GPATCH2 GPATCH2L GPR107 GPR162 GPR85 GPSM1 GPT2 GPX1 GPX4 GRHPR GRIK5 GRSF1 GSS GSTK1 GSX1 GTF2F1 GTF2IRD1 GTF3A GTF3C3 GTF3C5 GTF3C6 GTPBP6 GTSF1 GUCY1A1 H2AC7 H2BC12 H2BC21 H2BC5 HACD1 HACL2 HAGHL HCFC1 HCFC1R1 HDAC11 HDIP1 HEATR5B HERC2 HGF HHAT HHEX HINT1 HK2 HLA-DOA HLCS HMG20B HMGN3 HNRNPC HNRNPDL HNRNPU HOMER1 HOMER3 HOOK2 HOXA1 HOXA10 HOXA11 HOXA2 HOXA3 HOXA4 HOXA5 HOXA6 HOXA7 HOXA9 HOXB2 HOXB3 HOXB4 HOXB5 HOXB6 HOXB7 HOXB9 HPGDS HS2ST1 HS6ST1 HSBP1 HSH2D HSP90AB1 HSPB1 HSPG2 HTR1F HTR7 ICA1L IDH1 IDH3A IDI2 IDS IDUA IER3IP1 IER5L IFFO2 IFT140 IFT80 IFT81 IGBP1 IGF2BP2 IGFBP6 IGFBP7 IGSF10 IGSF3 IGSF8 IKBKE IL12A IL18 IL1RAP IL27RA IL3RA IMPDH2 INF2 INKA1 INPP5E INPPL1 INTS10 INTS11 INTS13 INVS IPO4 IPO5 IPO7 IQCK IQCN IRF2BP1 IRGM IRX3 IRX5 ISYNA1 ITGA5 ITGA7 ITM2A ITM2C ITPA ITPR1 ITPR2 ITPRID2 ITPRIPL2 JADE3 JAG1 JPH4 JUP KAT2A KAT6B KAT8 KATNB1 KATNIP KCNK17 KCNMB4 KCNQ5 KCTD1 KCTD15 KDELR1 KDM1A KDM2B KDM4A KDM5B KDSR KHDRBS1 KIAA1217 KIAA1549 KICS2 KIF7 KIF9 KIFC3 KIT KLF16 KLHL13 KLHL24 KLHL5 KMT2A KPNA5 KPNB1 KPTN KRAS KRT17 KRT18 KSR1 KTN1 LAMA5 LAMB2 LAPTM4A LATS2 LDAF1 LETM1 LETMD1 LGALS3BP LGALS9 LGTN LHX6 LIMD1 LIMK1 LMNA LPAR4 LPIN1 LPP LRCH1 LRFN4 LRP12 LRP4 LRP8 LRPPRC LRRC23 LRRC27 LRRC39 LRRC41 LRRC56 LRRC70 LRRC8B LRRC8C LSM2 LTBP4 LTBR LTK LTV1 LUC7L LUZP1 LY6E LYRM2 LYRM4 LYSMD2 LZTR1 LZTS2 MACC1 MACF1 MACROD1 MACROH2A1 MADD MAFK MAMDC2 MAMDC4 MAML3 MAN1A2 MAN1B1 MANEAL MAP1A MAP2K5 MAP3K12 MAP3K6 MAP4 MAP4K3 MAPK11 MAPK12 MAPK1IP1L MAPK8 MAPK8IP3 MAPKBP1 MARCKSL1 MARK4 MARVELD1 MAST4 MATCAP1 MATR3 MBOAT1 MBOAT7 MBTD1 MBTPS1 MCCC1 MCFD2 MCRIP1 MCRIP2 MDH2 MDK ME3 MED17 MEF2C MEGF10 MEGF6 MEGF8 MEIS1 MELTF MERTK MEST METRN METTL14 METTL26 MEX3A MEX3B MFAP4 MFGE8 MGST1 MIB1 MIB2 MICALL1 MIDEAS MIER2 MIER3 MIMS1 MITF MLLT11 MLXIP MMP14 MMP15 MMP2 MMP28 MN1 MNMIP1 MORF4L2 MOV10 MPG MPHOSPH8 MPL MPRIP MPZL1 MROH7 MRPL38 MRPL4 MRPL45 MRPL57 MRPL9 MRPS25 MRPS26 MRPS35 MSI2 MSLN MSRB3 MT1F MT1G MT1H MT1HL1 MT1X MT2A MTA1 MTARC2 MTCL2 MTHFD1L MTHFD2L MTIF2 MTMR2 MTSS1 MTSS2 MUC12 MVB12A MXD4 MYB MYBBP1A MYCBP2 MYCN MYG1 MYL5 MYL6B MYO15B MYO18A MYO1B MYO5C MYOZ3 MYRF MZF1 N4BP2L1 NAA10 NAB1 NAB2 NACA NAP1L1 NAT14 NAT9 NAV3 NAXE NBL1 NCBP2 NCKIPSD NCOR2 NCSTN NDUFS4 NECAB3 NECTIN2 NEGR1 NEK3 NENF NETO2 NEU1 NEU4 NEURL2 NF1 NFE2L1 NFIC NHSL1 NHSL3 NICOL1 NIFK NIPSNAP1 NIPSNAP3B NKAPD1 NKD2 NKIRAS2 NKX2-1 NKX2-3 NLE1 NLN NMB NME2 NME3 NME7 NMRAL1 NOA1 NOB1 NOC2L NOL4L NOMO2 NOMO3 NONO NOP14 NOP53 NOP56 NOPCHAP1 NPDC1 NPM1 NPM2 NPM3 NPR1 NPR3 NPTX2 NPW NQO1 NR1H3 NR1I2 NR2F6 NREP NRG4 NRIP3 NRXN2 NSMAF NSMF NSUN2 NSUN4 NT5C NT5C3B NTAQ1 NTHL1 NTN1 NTPCR NTRK1 NUDT14 NUDT15 NUDT16 NUDT5 NUDT7 NUFIP1 NUFIP2 NUP153 NUTF2 NYNRIN OAF OAZ1 OBSL1 OCIAD1 ODF2L ODR4 OGFOD1 OGT OLA1 OLFML2A OLIG1 ORMDL2 OSBPL3 OSBPL5 OSTM1 OTUB1 OTUD4 OTUD6B P2RX4 P2RY11 P3H1 P3H4 P4HA1 PABPC1 PABPC1L PABPC3 PABPN1 PACC1 PACRGL PACS2 PAIP1 PAK6 PALD1 PALM PALM2AKAP2 PAN3 PAPLN PAQR3 PAQR7 PARG PARL PARP6 PATZ1 PBX3 PBXIP1 PCBD1 PCCA PCDHGA1 PCDHGC3 PCED1A PCGF1 PCM1 PDCD11 PDCD2 PDCD5 PDCL PDCL3 PDE6G PDE7B PDGFC PDLIM1 PEBP1 PELP1 PEMT PES1 PEX39 PFDN2 PFKL PFKP PGAP2 PGBD1 PGPEP1 PHC1 PHC2 PHF14 PHYH PI4KA PIAS3 PIEZO2 PIGP PIGX PIGZ PIK3R6 PIP4K2B PIP5K1C PJVK PKD1 PKD2 PKIB PKN3 PLA2G15 PLA2G1B PLA2G6 PLAGL1 PLCB1 PLCXD1 PLD3 PLEKHA5 PLEKHG4 PLEKHO1 PLPPR3 PLXNA3 PLXNB1 PLXNB2 PLXND1 PM20D2 PMPCA PMVK PNKD PNMA1 POLG2 POLR1C POLR1D POLR1F POLR3D POLR3G POLRMT POMT1 POU4F1 PPARGC1B PPFIBP1 PPIP5K1 PPM1F PPM1J PPP1R16A PPP1R26 PPTC7 PRAME PRDM16 PRDX1 PRELID3A PRICKLE1 PRKAB2 PRKACB PRKAG2 PRKCI PRKCSH PRKRA PRKX PRMT1 PRMT5 PROCA1 PROCR PROM1 PRPF6 PRPF8 PRR16 PRR5L PRRC1 PRRC2A PRRG1 PSD3 PSEN2 PSMA1 PSPH PTDSS2 PTEN PTGER1 PTGR2 PTK7 PTMA PTOV1 PTP4A3 PTPMT1 PTPN2 PTPN23 PTTG1IP PUF60 PWWP2B PXDN PYGB QPRT QSER1 QTGAL R3HCC1 RAB27B RAB34 RAB37 RAB38 RAB4A RAB7B RAB9B RABEP1 RABEP2 RABL2A RABL2B RACK1 RAD52 RAD54L2 RADIL RAI1 RALA RALY RAMP1 RANGRF RASA4 RASAL2 RASGRP3 RASL10A RASSF1 RASSF8 RBAK RBFA RBFOX3 RBKS RBM15B RBM28 RBM34 RBM39 RBMS2 RBPMS RCBTB1 RCC1 RCC2 RCN1 RCN2 RECK REEP6 REPS1 RER1 RETSAT REV3L REX1BD REXO4 RFNG RFX5 RFX7 RHBDF1 RHEX RHOQ RIC1 RIPK2 RMDN1 RMP64 RNASEH2B RNF135 RNF175 RNF19B RNF220 RNPS1 ROBO3 ROBO4 RP9 RPAP1 RPAP2 RPL10 RPL10A RPL12 RPL13 RPL14 RPL15 RPL17 RPL18 RPL22 RPL24 RPL27A RPL28 RPL29 RPL3 RPL31 RPL35 RPL35A RPL36 RPL37 RPL37A RPL4 RPL5 RPL6 RPL7 RPL7L1 RPL9 RPP40 RPS10 RPS15A RPS19 RPS23 RPS4X RPS6 RPS6KA3 RPS6KC1 RPS8 RPS9 RPSA RPTOR RRAD RRAGB RRAS RRBP1 RRN3 RSL1D1 RTKN RTL6 RTN2 RTN4R RTRAF RUFY3 RUNX1 RUNX2 RUSC2 RWDD2B RXFP1 RXYLT1 S100A13 S100B S100Z SACS SAGE1 SAMD13 SAMD4B SAP18 SAP30 SATB1 SCAMP1 SCAMP3 SCAP SCARB1 SCARB2 SCARF1 SCCPDH SCD5 SCHIP1 SCMH1 SCRIB SCRN2 SCYL1 SDCCAG8 SDF4 SDSL SEC16B SEC31A SEC31B SEC61A2 SEC61B SELENOH SELENOP SEPTIN11 SEPTIN6 SERAC1 SERF2 SERP1 SERPING1 SERPINI2 SET SETD4 SETD6 SETD7 SETD9 SETDB2 SETMAR SEZ6L SF3A2 SFXN3 SFXN4 SH3GLB1 SH3PXD2A SH3RF1 SHANK3 SHLD2 SHMT2 SIAE SIGLEC6 SIL1 SINHCAF SIX3 SKIC3 SKIDA1 SLC15A2 SLC17A9 SLC24A1 SLC25A1 SLC25A12 SLC25A26 SLC25A29 SLC25A33 SLC25A36 SLC25A43 SLC25A6 SLC26A1 SLC27A1 SLC33A2 SLC35B2 SLC35B4 SLC35E1 SLC35F2 SLC35G2 SLC39A1 SLC39A10 SLC39A13 SLC39A4 SLC39A6 SLC39A9 SLC41A3 SLC44A5 SLC45A3 SLC4A11 SLC4A2 SLC50A1 SLC52A2 SLC7A6 SLC9A7 SLC9D1 SLITRK5 SMAD5 SMAD6 SMARCA4 SMARCB1 SMARCC1 SMARCC2 SMARCD1 SMARCE1 SMIM3 SMN1 SMPDL3B SMS SMYD3 SNAPC4 SNORC SNRNP70 SNRPA SNRPB2 SNRPE SNX12 SNX33 SOCS5 SOCS6 SOCS7 SORCS1 SORD SOX12 SOX15 SOX4 SPAG6 SPAG7 SPATA20 SPATA24 SPATA6 SPATA7 SPATC1L SPATS2 SPIDR SPIN1 SPINDOC SPINK2 SPNS1 SPNS2 SPON1 SPTAN1 SPTLC3 SRD5A3 SRGAP1 SRM SRP72 SRR SSBP2 SSBP4 ST13 ST18 ST3GAL3 ST3GAL4 ST3GAL6 STAB1 STAP1 STAR STARD3NL STAT5A STING1 STK3 STK32B STON2 STS STT3B STX4 SUGP2 SUPT3H SURF6 SUSD1 SV2B SVOPL SYMPK SYNCRIP SYNJ2BP SZRD1 TAF1C TAF1D TAGLN2 TANC1 TAOK3 TARBP1 TARBP2 TARP TARS3 TASL TASP1 TATDN1 TBC1D16 TBC1D9B TBX1 TCAIM TCEA2 TCEAL1 TCEAL4 TCF7L2 TCN2 TCTA TCTN1 TCTN3 TEC TELO2 TEN1 TESK1 TEX10 TEX264 TEX30 TFB2M TFPI TFPT TGFBRAP1 TGIF1 TGIF2 THAP4 THBS3 THSD1 THSD7A TIE1 TIGD1 TIMM13 TIMM50 TIMM9 TIMP1 TIPE1 TLE5 TM4SF1 TM7SF2 TM7SF3 TMED1 TMED3 TMED8 TMEM106A TMEM14B TMEM150A TMEM156 TMEM161A TMEM164 TMEM178A TMEM192 TMEM201 TMEM220 TMEM39B TMEM43 TMEM44 TMEM51 TMEM65 TMEM67 TMEM94 TMT1B TMTC2 TMTC4 TMX2 TNFRSF10B TNFRSF10D TNFRSF4 TNFSF4 TNFSF9 TNNT3 TNRC18 TNRC6B TNS3 TOB2 TOGARAM1 TOMM20 TOMM34 TOMM70 TOP1MT TOX TP53 TP53BP1 TP53I13 TPBG TPI1 TPM2 TPM4 TPP2 TPPP3 TPSAB1 TPSB2 TRAF4 TRAF5 TRAF7 TRAK1 TRAPPC2 TRH TRIAP1 TRIM24 TRIM3 TRIM46 TRIM47 TRIM72 TRIM74 TRIO TRIT1 TRMT1 TRPM4 TSC22D1 TSGA10 TSKS TSLIG3A TSLP TSNARE1 TSPAN3 TSPAN4 TSPOAP1 TSR1 TTBK2 TTC17 TTC19 TTC28 TTC3 TTC7A TTLL6 TTYH3 TUBA1A TUFM TWIST1 TWSG1 TYW3 U2AF2 UAP1L1 UBA7 UBE2E1 UBE2G2 UBE2Q2 UBE2QL1 UBE2Z UBE3A UBE3D UBFD1 UBL7 UBQLN4 UCK2 UCKL1 UCN UFC1 UFM1 ULK4 UMODL1 UNC119B UNC5B UQCRB URI1 USE1 USP11 USP13 USP22 USP27X USP32 USP36 USP40 USP46 USP51 UTF1 UTP11 UTP14A UTP23 VARS1 VAV2 VDAC2 VEGFB VEZT VGLL4 VLDLR VMA21 VMP1 VSIG10L VWA1 WASF1 WASHC2C WBP1 WDR13 WDR18 WDR19 WDR35 WDR43 WDR49 WDR54 WDR73 WDSUB1 WRNIP1 WT1 XPNPEP1 XYLT1 YARS1 YBEY YDJC YEATS2 YES1 YJU2 YTHDF2 YWHAE YWHAG YWHAQ ZBED3 ZBED4 ZBTB10 ZBTB16 ZBTB17 ZBTB35 ZBTB42 ZBTB44 ZBTB46 ZBTB8A ZCRB1 ZCWPW1 ZDHHC1 ZDHHC21 ZDHHC23 ZDHHC8 ZDHHC9 ZFAND1 ZFP64 ZFR ZFTRAF1 ZHX1 ZIM2 ZKSCAN8 ZMAT3 ZMIZ1 ZMYM2 ZMYM3 ZMYM4 ZMYM6 ZNF10 ZNF117 ZNF12 ZNF177 ZNF195 ZNF20 ZNF219 ZNF22 ZNF222 ZNF251 ZNF26 ZNF263 ZNF280B ZNF280C ZNF32 ZNF320 ZNF334 ZNF337 ZNF33B ZNF358 ZNF362 ZNF415 ZNF426 ZNF428 ZNF443 ZNF469 ZNF480 ZNF496 ZNF497 ZNF503 ZNF512B ZNF521 ZNF529 ZNF551 ZNF562 ZNF565 ZNF57 ZNF574 ZNF579 ZNF580 ZNF581 ZNF593 ZNF598 ZNF608 ZNF609 ZNF618 ZNF660 ZNF662 ZNF664 ZNF669 ZNF695 ZNF706 ZNF709 ZNF74 ZNF783 ZNF785 ZNF792 ZNF804A ZNF823 ZNF84 ZNF91 ZNF93 ZNHIT6 ZNRF1 ZPR1 ZSCAN18 ZSCAN2 ZSCAN23 ZSCAN29 ZZZ3
Column: NIHMS537224-supplement-10.xlsx-Omcomine_Leuk_Signatures-Leukemia_Oncomine_Signatures
Caption: strand of the reference genome (mm9), resulting in a combined average of 40X coverage (**Supplementary Table 1**)

Paper: PMC3920905 (part 1 of 5)
